Source: Rummagene, which extracts columns of genes from supplementary tables. Genes are given as human symbols even where the study used another organism, and not in the table's order.

Genes (6): CACNB4, CTNNA2, CYP11A1, EMP1, ST18, VASH1
Column: nihpp-2024.06.17.599125v1.nxml-Table_3-Genes_FPKM

Genes (21): APOL1, C1R, C4B, C6, CALR, CFHR2, CPN1, FBLN5, GSN, HSPA5, IGFALS, ITIH3, LTF, OIT3, PF4V1, PROZ, QSOX1, SAA1, SERPINA1, SOD3, SPP2
Column: nihpp-2024.06.17.599125v1.nxml-Table_8-Mid-BP_Vs_low-BP_low-LVMI

Genes (22): A2M, APOA4, APOC3, BTD, CD5L, CPB2, CTSA, FGG, HYAL1, IGFALS, IGFBP3, JCHAIN, KLKB1, KRT10, MAN1A1, PF4, PF4V1, PPBP, PRG4, PROZ, RARRES2, SOD3
Column: nihpp-2024.06.17.599125v1.nxml-Table_8-Unnamed_3

Genes (276): A1BG, A2M, ACTA1, ACTB, ADAMTS13, ADIPOQ, AFM, AGT, ALB, AMBP, ANG, ANGPTL3, ANTXR1, ANTXR2, ANXA2, APCS, APMAP, APOA1, APOA2, APOA4, APOA5, APOB, APOC1, APOC2, APOC3, APOC4, APOD, APOE, APOH, APOL1, APOM, APP, ARG1, AZGP1, B4GALT1, BPIFB1, BTD, C1QA, C1QB, C1QC, C1R, C1S, C2, C3, C4A, C4B, C4BPA, C4BPB, C5, C6, C7, C8A, C8B, C8G, C9, CALR, CALU, CAMP, CASP14, CAT, CCL5, CCN2, CCN5, CD14, CD5L, CDC42, CDH1, CETP, CFB, CFD, CFH, CFHR1, CFHR2, CFHR3, CFHR4, CFHR5, CFI, CFP, CLEC11A, CLEC3B, CLIC1, CNDP1, COL18A1, COLEC11, COMP, CP, CPB2, CPN1, CPN2, CRP, CTSA, CTSD, DEFA1B, DPT, DSC1, DSG1, DSP, ECM1, ECM2, EFEMP1, EPX, F10, F12, F13A1, F13B, F2, F5, F7, F8, F9, FBLN1, FBLN5, FBN1, FCGBP, FCN1, FCN2, FCN3, FETUB, FGA, FGB, FGG, FGL2, FLG2, FN1, GANAB, GAPDH, GC, GM2A, GP5, GPLD1, GSDMA, GSN, H1-3, HABP2, HBA1, HBB, HP, HPR, HPSE, HPX, HRG, HSP90B1, HSPA5, HSPG2, HYAL1, HYOU1, IGFALS, IGFBP1, IGFBP3, IGFBP5, IGLL5, INHBC, INHBE, ITGB1, ITIH1, ITIH2, ITIH4, ITLN1, KLKB1, KNG1, KRT1, KRT13, KRT14, KRT16, KRT17, KRT2, KRT23, KRT4, KRT5, KRT6A, KRT6B, KRT77, KRT78, KRT86, KRT9, LBP, LCAT, LCP1, LDHA, LEP, LGALS3BP, LOC102723407, LPA, LPL, LRP1, LTBP1, LTF, LUM, LYZ, MAN1A1, MASP2, MINPP1, MMRN2, MPO, MST1, MYH9, NID1, NOTCH3, OAF, OGN, OIT3, OLFML3, OMD, ORM1, ORM2, P4HB, PCOLCE, PCSK9, PCYOX1, PF4V1, PIGR, PLA2G7, PLG, PLTP, PON1, PON3, PPBP, PRDX2, PRG4, PRKCSH, PROC, PROS1, PZP, QPCT, QSOX1, RAC1, RARRES2, RBP4, RELN, RNASE4, RNH1, S100A9, SAA1, SAA2-SAA4, SELENOP, SERPINA1, SERPINA10, SERPINA3, SERPINA4, SERPINA5, SERPINA6, SERPINA7, SERPINB12, SERPINB3, SERPINC1, SERPIND1, SERPINE2, SERPINF1, SERPINF2, SERPING1, SHBG, SLPI, SOD3, SPARCL1, SPP2, TF, TFPI, TGFB1, TGFBI, THBS1, THBS3, THBS4, TLN1, TTR, TUBA1A, TUBA4A, VAT1, VCL, VCP, VEGFC, VNN1, VTN, VWF, YWHAE, YWHAG, YWHAZ
Column: media-5.xlsx-Mid_BP_Vs_Low_BP_Low_LVMI-Gene_Symbol; media-5.xlsx-HBP_HighLVMI_Vs_LBP_LowLVMI-Gene_Symbol

Genes (220): ABR, ABTB2, ACOX3, ACTR3C, ADAP1, ADARB1, ADARB2, AHNAK, ALK, AMZ1, ANKRD11, ANKRD33B, APOO, ARHGAP25, ARHGAP6, ARMC9, ARSG, BANP, BCAS1, BCOR, BCR, BIN1, BRD1, C2CD2, CACNB2, CALN1, CAMK2G, CAMTA1, CASZ1, CCDC62, CCDC88C, CD109, CELSR1, CHST15, CHSY1, CIITA, CLCN4, COL23A1, COL5A1, COTL1, CSMD1, CTNNA3, CTNND2, DAGLB, DAPK1, DENND2A, DIAPH2, DISC1, DMD, DOCK1, DOCK11, DOCK5, DPEP1, DSCAML1, EHD1, ERICH1, ETS1, FAM120A, FAM135B, FAT3, FCHO1, FGF13, FLNA, FOXP1, GALNT9, GAS6, GLT1D1, GNA12, GNG7, GPCPD1, GPR35, GSE1, HCFC1, HDAC4, HIPK2, HIVEP3, HOXA3, HOXB3, HS6ST2, IGF1R, IGF2BP1, IKZF1, IL1RAPL1, IL4I1, IQCJ-SCHIP1, IQSEC1, IRAK2, ITGA9, ITIH1, ITM2C, JARID2, KALRN, KAZN, KCNIP3, KDM6A, KIAA0930, KIAA1671, KLHL29, LARGE1, LDLRAD4, LITAF, LMTK1, LOC400499, LPIN1, LPP, LRP5, MACROD1, MAD1L1, MAMLD1, MCF2L, MGRN1, MN1, MOSPD2, MSI2, MYH9, MYOF, MYT1L, NAV1, NCOR2, NFATC1, NFIC, NFIX, NHS, NHSL1, NHSL2, NIBAN1, NLRC5, NUP62, NXN, OPCML, P2RX3, PACSIN2, PBX1, PCCA, PCDHGA1, PCDHGA2, PCDHGA3, PCDHGB1, PDE10A, PDHA1, PEPD, PHACTR1, PIP4K2A, PKNOX2, POTEI, PPEF1, PRKAG2, PRKCA, PSD2, PTK2B, PTPRN2, RAB20, RAD51B, RAI1, RALGDS, RAPGEF1, RBFOX1, RBFOX3, RENBP, RIN3, RNF220, RPL36A-HNRNPH2, RPS6KA2, RPTOR, RS1, RUNX1, RXRA, SARDH, SASH1, SCHIP1, SDHA, SEPTIN6, SH3BP4, SH3KBP1, SHANK2, SHROOM2, SIGLEC11, SLC45A4, SLFN12L, SLITRK2, SMAD3, SMOC2, SMS, SNTG2, SNX12, SNX29, SORCS2, SRGAP3, STARD8, STK10, STK32C, STRN4, SULT2B1, SUPT3H, TBC1D16, TBC1D7-LOC100130357, TBCD, TBL1X, TEKT5, TENM1, TENM3, TIAM1, TMEM255A, TNFAIP8, TRAPPC9, TSC22D3, TSHZ2, TTC7A, TYW1, UTS2, VAV2, WWC3, WWOX, XPNPEP2, XXYLT1, XYLT1, ZBTB16, ZDHHC14, ZFP92, ZNF664-RFLNA
Column: media-7.xlsx-Mid_BP_Vs_NBP_Low_LVMI-Symbol

Genes (140): ADAP1, ADARB2, ALK, AMZ1, ANKRD33B, ARHGAP6, ARVCF, ASIC2, ATG16L2, ATP10A, ATP8A2, BCR, CACNA1A, CACNG2, CARD11, CDH13, CDKL5, CFAP46, CHST11, CLCN4, CLMN, CLU, CMIP, COL26A1, COL4A2, COL9A3, COTL1, CSGALNACT1, CSMD1, D2HGDH, DLGAP1, DOCK1, DPEP1, ELL, EPS15L1, ETV6, FAM53B, FOXP1, GAS7, GLT1D1, GNG7, GPHN, GPRASP3, GRAMD4, GSE1, HTRA3, ITGAE, ITGB2, JAKMIP3, JARID2, KIAA0513, KIF5C, KIRREL3, KLHL29, LAMP2, LITAF, LMTK1, LRCH1, LRP5, MAD1L1, MAP3K15, MECP2, MLLT1, MN1, MROH1, MTIF3, NEK6, NFATC1, NFIB, NHSL1, NLRC5, NOL4L, NSMCE1, OPCML, PACRG, PACS2, PBX1, PCSK5, PDHA1, PDZD4, PEBP4, PNPLA2, POTEI, PRDM16, PREX1, PRKAG2, PRKCZ, PRR5-ARHGAP8, PRUNE2, PSD3, PTPRD, PTPRJ, PTPRN2, RAB31, RAB40C, RAD51B, RAI1, RAP1GAP2, RFTN1, RHOH, RIMBP2, RIN3, RPS6KA2, RPTOR, RRBP1, RS1, RUNX1, RXRA, SDK2, SEPTIN6, SEPTIN9, SH3BP4, SH3PXD2A, SHANK1, SLC2A9, SLC45A4, SLC9A3, SLCO3A1, SMAD7, SMG6, SNX29, SORCS2, SPPL2B, SSUH2, STARD8, STK10, STK32C, SYN3, TBC1D14, TBC1D22A, TNNI3, TRAPPC9, TSHZ2, UBAC2, VAV2, XIAP, XPNPEP2, ZDHHC14, ZNF423, ZNF536
Column: media-7.xlsx-HBP_High_LVMI_vs_NBP_low_LVMI-Symbol

Genes (10): CAMK2G, DISC1, LPIN1, NLRC5, RS1, SIGLEC11, SMAD3, STRN4, TBC1D7-LOC100130357, ZDHHC14
Column: media-7.xlsx-Mid_BP_DEGs-Gene_Name

Genes (5): PACRG, PEBP4, SHANK1, TNNI3, ZDHHC14
Column: media-7.xlsx-High_BP_High_LVMI_DEGs-Gene_Name

Paper: PMC11212900
